Paper: PMC11671775
Source: Rummagene, which extracts columns of genes from supplementary tables. Genes are given as human symbols even where the study used another organism, and not in the table's order.

Column: fimmu-15-1448464.nxml-Table_4-Gene
Genes (9): ACKR1, CD4, CD68, CTSS, GREM2, MRC1, NCAM1, STC2, TINAGL1
